Source: Rummagene, which extracts columns of genes from supplementary tables. Genes are given as human symbols even where the study used another organism, and not in the table's order.

Genes (5): DOT1L, EZH2, KMT2A, PRMT5, SETD2
Column: 13046_2020_Article_1682.nxml--Enzyme
Caption: of CDK4 and the kinase of CDK4 / 6, leading to reverse drug resistance [**1**]  Effect of regulating HMTs on drug resistance in tumorsEZH2G9aSETD2DOT1LMLL1PRMT5

Paper: PMC7455899
